Gene lists read by software from the paper's tables and supplementary files (Rummagene). Names were converted to human gene symbols, whatever the organism studied; row order is not kept.

Genes (1798): MRI1, POLR1B, DCP1A, HIP1, INTS14, PSMG1, GADD45GIP1, LRPAP1, MORF4L1, GIGYF2, C12orf57, GSPT2, SLC38A9, TAB1, FNBP4, DAP3, DIS3L, BID, TDRKH, ARSD, ANKMY2, FIRRM, TAP2, SERPINB7, EBNA1BP2, SERINC1, RPS23, TMEM242, NUP43, TOM1L1, COG1, RELL1, GRAMD1A, ATP6AP2, PPP1R10, HMMR, PCYOX1, STK24, TPMT, EFNB1, CHAMP1, PTGES2, SLC26A6, SNRK, HYI, TNC, DGKA, ATF2, GCC1, L2HGDH, RPP14, ERCC4, CDCA7L, ZCCHC9, SYPL1, NUSAP1, ARF3, EMC9, NKTR, RGS10, TKFC, AMDHD2, COG8, IVD, TRUB1, RUSC2, EEF1A2, FANCA, PPM1B, POLR1F, STIM2, SFRP1, S100A16, L3MBTL2, TIA1, LONP2, NADK2, NEK3, DPY19L3, MAPKAPK3, SETD1A, DGUOK, PARL, COQ10B, EMC8, WNT5B, LRRC41, ERMP1, SYNE3, LGR4, RHOB, RASAL2, LRRC17, ANXA11, YIPF4, FBXO9, SNRPC, ENTR1, COQ7, HSPA6, AAK1, SHOC2, WDR76, NXT1, ZFYVE26, CCNB1, PSMC1, TJP2, MTCL2, TRIM27, HS1BP3, SLC25A25, TIMM8A, PIH1D1, ARMC8, C10orf88, DHX35, TXN, RNF213, GCLM, PSD3, MAP3K6, PCF11, ZC3HC1, ING5, RRM2B, ARG2, DYNLT3, SHQ1, TIMM29, MED20, PEX5, SPCS1, NFKBIL1, CENPP, ALDOC, AATF, GK, MRM3, MAGED1, SMAD5, POLE3, RPF1, MVD, GAK, HPS3, PCGF6, ADGRG6, ANKIB1, PDCD7, HPRT1, SP110, GDAP2, FOXP1, HEATR3, RPS12, FKBP1A, ASMTL, CDK5RAP1, ANKRD46, TMEM106C, CPPED1, GYPC, RPL15, CIAO1, UBTD2, FKBP5, UFC1, TTC5, PIGL, ZGPAT, SNU13, CAMSAP2, ATXN3, PAK1IP1, SMCR8, MED21, RUSF1, PSIP1, COBLL1, RFX1, HFE, GNA13, MGLL, AKAP9, TADA3, EIF4E2, H1-5, ABCF2, SRSF5, SQOR, RNF20, GXYLT1, RNF11, ERC1, NOM1, POU2F1, EPB41L3, TGFBR1, GTPBP2, COTL1, PPIL1, MPDZ, BLTP2, STK38, TSC22D2, CEP97, COX7A2L, NELFE, PELO, GPAA1, ZFYVE27, ACTR6, NCOR1, NDUFA12, ACOX3, SYNRG, PRDX1, FOXO3, ARV1, RPL7, TAF2, CCNA2, ORMDL2, KLHL11, GLRX5, RPL29, RABIF, ERCC3, NRP2, CASP7, ATP5F1D, NECTIN3, PRORP, CEP43, LPXN, ZC3HAV1L, BRD8, BCL7C, SNTB2, CDS2, AP4B1, ITPRIP, ORC3, CNPY2, CFH, AKT2, MRPL12, GLCE, IER3IP1, CTPS2, DPY19L4, UBL5, VPS52, CPSF1, NTMT1, UQCC2, SETD3, RBBP5, CAPG, WDR5, ABLIM3, SLC12A9, CERS2, VLDLR, ME3, SLAIN2, THUMPD1, RBM6, SBNO1, AP1S2, TOMM7, SMAGP, NSUN5, NDUFS4, UBN1, EEFSEC, MBD2, NFKB1, RGS20, PNKD, AFAP1, MRPS5, ELAVL1, THEM6, SLC35B2, NIPSNAP1, CCDC80, DUS3L, TGS1, DSCC1, PRMT9, SPC24, RIDA, YAF2, PHRF1, PIGO, DIMT1, BRD9, MGAT1, TFIP11, OSBPL3, SP140L, NAA40, NUCKS1, NRK, MTX1, ARL8B, RPL32, ZCCHC4, NSMCE2, CSTB, RNF25, DCP1B, NRDE2, GPKOW, CDCA5, VPS11, DDHD1, MCOLN1, NOL8, PKN1, MAP4K2, ARHGEF12, SCOC, EXOC2, LGI2, TAF6L, CBL, SMAP1, PCK2, NFX1, FAU, VWA8, PINX1, TRABD, CTR9, CREB3L2, HEXIM1, ZNHIT3, MRPL2, NUP35, FBXO22, SMYD2, ALG1, SORBS3, ATG16L1, HPS6, RMP64, BAG2, EXOC8, ZWILCH, BAG5, CKAP2L, DDAH2, ZMYND11, ITPR1, RUNX1, DYNC2I2, ARID4B, LARP6, NEDD4L, SNX17, STBD1, HABP4, ARPC5L, PTBP3, GMPPA, TRIM33, GPC1, ARFIP1, CLEC16A, NF2, ATP6V0E1, COG5, DENR, VAPB, WIPI1, MED14, TERF2IP, YTHDC2, IFT22, CAAP1, SLC7A1, GLRX3, TCEAL1, TRMT6, CHST12, PIN4, SCHIP1, PAXX, MCM6, DCAF6, COMMD7, RLF, METTL9, GOLGA1, HMG20A, MBNL1, IPO13, GSTP1, COG3, CORO1A, MCAT, ATG7, PCIF1, CDCA3, LAMTOR4, LRP6, OCRL, BRD7, FAM177A1, MRPL3, TSG101, ZER1, RBM17, ANP32E, GTF3C6, TMEM67, RNF181, PSMB1, EZR, TAF6, RRAS, EDC3, MRPS12, CTBP2, THOC3, C9orf78, CENPB, WDR18, SGO1, XTBD1, ORMDL1, MPV17, ALDH16A1, SNTB1, SLC38A7, REXO4, SERPINB12, AFG1L, PHKA2, VPS72, PSMD9, TMEM39B, TIPRL, IGF2BP3, MUL1, SNX8, LRWD1, PTDSS1, MAU2, FAM107B, CMTR1, CHD6, TAF1, STARD13, TRAPPC11, SLC19A2, MCL1, UCHL1, ZNF106, DTNA, OAS3, MTOR, LYSMD3, DCAF5, KIF15, ERGIC1, MRPL10, NUDT2, SNRPD1, CAMK4, NECAP1, RC3H1, BCKDHA, VPS35L, SMPD2, SIVA1, RNF138, TOR3A, PRCC, HTR1A, HAUS5, YEATS4, WDR44, ISOC2, SAMD4A, GPRASP2, LCLAT1, AK4, HMGCL, FBXO21, MAD1L1, CHCHD3, CUX1, OXR1, AP3S1, TMEM222, MRPL45, TUBGCP6, ZMAT4, HLA-C, STXBP4, CSTF3, TBC1D22A, SS18, C2CD5, SLC25A33, RAB34, RAB10, SERPINB1, MPRIP, DOCK5, LARP7, CD68, ABT1, PPIG, PAGR1, TUBB1, MTMR10, RTN4IP1, KIFC1, SUPT7L, NAT14, KAT5, USP36, PPP2R5E, PRSS23, GALT, SLC38A12, DCXR, MEX3C, BTN2A1, CMAS, FAHD2B, ARHGEF7, MAT2B, IDH3A, NDUFAF1, LRBA, CCNB2, DYNC2H1, SLC9A6, EARS2, UCHL3, UBE2K, IVNS1ABP, NIBAN1, VPS13D, CDK4, LRSAM1, BLTP3B, SUPT4H1, CASKIN2, NPTN, MRPL14, TRIM26, HDDC2, DDR2, RPS28, ATL1, STAM, SMARCD2, TTPAL, U2AF1, FAF1, NT5DC3, MAN1B1, DHCR7, SMC3, IDH2, NOTCH1, MTRR, SH3GLB1, TMED3, PLAC8, CRTC1, PCID2, LASP1, TNRC6B, PTP4A2, SMARCA4, MOCS2, LLPH, TEX264, GGA3, GC, STT3B, LUC7L3, GATAD2A, PANK2, SFSWAP, MYO5A, VPS41, SMYD3, ARFRP1, RAB27A, BIN3, ARL6IP5, GNPDA2, MAX, RIOK1, SLC43A3, BBX, GTSE1, RP2, VSIG10, RSBN1L, SGCE, UBR3, NIPSNAP3A, DENND4C, MICAL3, C5orf22, LSM12, ATG3, INTS8, FAT3, GM2A, ZMAT2, CYFIP2, MBNL2, SEPHS1, OTUD6B, FAM219A, ZNHIT2, SDHB, MAPK3, SAMD9, DLD, ADO, RAD54B, PIP4P1, CYB5A, RIMOC1, MTMR2, DCTN3, DGKE, SDF2, LUC7L2, DMAC1, PSME1, AGPAT5, ARMCX6, PM20D2, ZNF644, MED27, EMC10, MTCL1, RAB5A, OSBPL2, GNL3, GLYR1, PHF3, PIP5K1A, TBC1D4, ATP8B2, CD274, SLC16A3, SYNJ2BP, PPP2R5C, ACP6, DAGLB, TXNRD2, CAPZA2, TRIM13, C9orf40, CTDSPL2, DMWD, UBXN7, RFK, DDX19B, NUMB, DGKZ, SMARCA2, PPOX, DPY30, RHOC, PRDX5, CCNL1, MRPS18C, KDSR, RNF121, LACTB2, AP5S1, AK2, MTPAP, MIF, AQR, HECTD3, WDR47, RBMS3, ABLIM1, IDH1, ESRRA, NDUFB7, NAA10, PPP2R3C, COL3A1, KDM2A, ARID2, LHFPL2, DPF3, SRP9, PIP4P2, EPB41L1, HDHD2, SRP19, POLR2F, KLC2, MAN1A1, IFT27, ETNK1, PUS7, SARAF, RRP1, GLRX, ZHX3, UQCC4, GET4, SASS6, ISOC1, UBAP1, EMC4, LIMS1, ACVR1, FXYD5, OSBPL6, LTBP4, PDF, ZC3H7A, GPC6, AKAP17A, DENND6A, NAF1, PWWP2A, ALG5, ZBTB40, SLC12A2, MRPS11, HMOX1, SCAP, TFAP2A, CIT, PAIP2, PPP1R7, SEPTIN6, BRD3, JUNB, ABHD3, DDX47, TMX4, GLT8D2, NDUFAF3, NCOA3, RIGI, RPL18A, PNKP, ZZEF1, LUZP1, GATA3, JAK1, CENPE, RMND5A, GALK2, CDK17, GSTA3, CIAPIN1, PI4K2A, FAM241A, CENPF, SDF4, TRMT5, NDUFB8, USP16, PIK3R2, BAG4, SLC35D1, NMD3, PPM1A, PRRC1, KATNA1, SENP3, PYURF, NT5C, YIPF6, SIPA1L3, FPGS, FNBP1, LMBRD2, HEATR6, PEX6, SLC25A32, TRAPPC2L, INTS2, TGFBRAP1, PALM2AKAP2, SIN3B, ILKAP, DHX38, ATF1, PUM1, DIPK1A, SPAG7, PLP2, VASN, RECK, ADH5, ZDHHC5, REXO2, GNPDA1, STATH, ABHD14B, EIF3K, UQCC3, TXLNG, DDX51, ARHGEF11, PAM16, TBC1D15, CRK, RNF40, FBLIM1, LSM8, PRMT3, MIGA2, POLG2, EFNA5, AMD1, CASC3, RAB21, CEPT1, COL11A1, ATP6V1H, PTMA, RAD17, VEZT, DPM1, ATP5MK, IFRD2, IRF2BP1, TMPPE, ACSF2, MCTS1, PTPN14, APOL2, BET1L, INCENP, KEAP1, MSH3, ZBTB14, NRBF2, TMBIM6, TPBG, HDHD5, RHBDF1, NEK9, SEC24D, PPP1R18, ZNF593, SNX24, AKR7A2, TBC1D2, GNL1, RAB35, TMA16, PRXL2B, OSBPL5, IGF2BP1, KAT8, ZWINT, DDX56, MRPL23, DNAJB12, PRKCD, GALK1, ATP5PO, MRPS34, RPL23, DMAP1, PDHX, DNAH5, NOP9, WDR81, DCUN1D3, VPS26A, SERINC3, SLC25A12, UNC119B, TTC17, TCOF1, H1-2, DCAF1, ELL, CHCHD4, PKP4, USP4, CACHD1, MIS18BP1, JAM3, TWSG1, RPS6KA4, CD63, RBMS1, GRPEL1, COLGALT2, CNOT7, PSME3, DNAJC1, YTHDC1, VPS18, RBM12, DNTTIP1, GYG1, ARMC9, MAD2L1BP, CFL2, PARS2, VSIR, BAG1, CPS1, GPALPP1, RIOK3, RAB9A, MLKL, SMARCD1, SNRNP70, PKMYT1, RHOBTB3, PLD1, AGA, NUBP1, COA1, EAF1, DCAKD, TRA2B, CHUK, NDFIP1, SLC25A1, CUTC, AP1AR, FAM169A, SDHAF3, CERS5, TSPAN6, MRPL42, IRAK1, TINF2, VCPIP1, MFSD1, DNAH17, GEMIN7, CCNK, SRA1, NIP7, TMEM9, LIPA, SERPINB3, EEA1, CYP20A1, KIFAP3, TFDP1, TCF25, DOHH, SERPINB6, EPHB2, FANCB, GLT8D1, MMS22L, PNPO, PRKAR2B, SLC8A1, DTD1, CNIH1, POGK, AKAP10, MCM8, GATD1, ACADSB, PPM1F, NDUFAF6, SPIN1, SLIT2, PSMB5, UAP1L1, TMSB10, EYA3, ARIH1, ARFIP2, RBCK1, PCMT1, MECOM, PPP1R12C, PEX13, TCAF1, HUS1, GRK6, MADD, GLE1, DOLK, NUF2, DCK, TRMT61A, CFAP36, LRRC8A, CIRSR, TLN2, C3, RBM15, BCKDHB, SNRPE, CMTM6, CROT, UBTD1, ARL6IP6, CETN3, CASP2, NEGR1, MAP4K5, CAMK2G, PYCR2, LMBR1, DNTTIP2, EIF2AK2, SIRT6, MTR, NUDT15, ICMT, PFN2, LIN7C, ARAP1, NT5DC2, METTL16, DNAJC25, SLC2A1, BANF1, COQ5, ESS2, BORCS6, SLC41A3, RPS20, FLCN, BEND3, ATPAF2, TMEM131, SSH1, ORMDL3, ERCC6, SLC25A10, SLC20A2, POC1A, CEP152, COL18A1, PIGG, VANGL1, AK1, GID8, PEX11B, PPIL2, AHI1, AFF4, GEMIN6, CDK5, TRAP1, CRYAA, BAIAP2, MFAP1, MON1B, OSBPL11, PRKACB, ARHGAP29, ATP6V1C1, MORC2, MPP7, USP32, MAPKAPK2, TRIM3, BCAR1, ABRAXAS2, FBXW5, TIMM50, CIAO3, HSDL2, PITPNM1, BRF1, ANKRD17, SNRPG, UTP6, BCAR3, ZDHHC20, DNAJC3, RICTOR, PRPF38B, CHCHD6, GNE, MYG1, ZNF598, SENP5, TGOLN2, EHD2, KCNK1, ZC3H7B, KIF22, GTF2H3, MCRS1, CYLD, RNF2, L3MBTL1, PPP4R3B, ST13, DLGAP5, WDR46, PDCL3, JMJD6, STS, RPL22L1, PRR3, ERP44, AIFM1, MRTO4, PKNOX1, WWP2, PTPN13, TNFRSF12A, LRRN1, NSMCE4A, INTS5, SP1, LAPTM4A, POLB, CYCS, RETREG1, RXRB, WBP11, MED16, USP28, FKBP2, KCTD13, TRA2A, KATNBL1, SLC25A30, DDX28, NOP53, WASHC3, RBM12B, RBM34, SLC38A1, SLC20A1, CDC42BPA, WNK1, ERAP1, CRYZL1, PRR12, KPNA1, RAB11FIP1, MT-ND4, ZMYM2, MLST8, PCYT2, NDUFB9, LSM14B, FBXL18, FBXL15, POLR3B, VIPAS39, CNOT11, ANKRD28, ATXN2, MTMR1, AAR2, MPST, CRNKL1, EMC3, FTO, AP5B1, SRPK1, FDX1, SH3PXD2B, GTF2E2, SNRPA, ALPP, SCYL2, ARHGAP18, CTU2, TRAPPC12, CD82, BAZ1A, DLGAP4, EOGT, NUBPL, TUBGCP2, SECISBP2L, MRPL50, RUSC1, DNAL1, YIPF1, ZNFX1, ACAP2, GPS1, MEAF6, DNAJC2, USF1, TSR3, XRN1, GORASP1, CAMSAP1, DNM1, CCDC9, RRP15, OPA3, CWC22, GGA2, DNAJB1, TBK1, ANXA4, SCAMP4, CKAP2, CPNE2, RTCA, EXOC6, SNX5, CEP85, RIC1, ROBO1, RNF169, STARD7, KYAT1, TRAF6, RFC2, IPO8, RAB43, DTL, ADAM19, CDC34, RNF126, CD9, NHERF1, TGM2, NCOA2, CMC1, SEC22B, GUSB, RRAGC, KNL1, NCOR2, DCAF15, ATXN7L3, RHEB, OTUD5, MICAL2, GIT1, TTF1, TARBP2, GPRC5A, ABCC1, ELP4, UBE2D1, NFIC, OARD1, TIMM22, RNF149, LRRC14, DNPEP, BRD1, PGAM5, ZBTB21, ARF5, ORC5, LRRC20, KLHL30, G3BP1, MICOS10, SKIC3, CCDC97, WDR26, EMC6, ABI1, HEBP1, HRH1, AIP, SLC26A2, SMARCAD1, SDR39U1, USP1, CENPC, IMP4, FAM174A, HSF1, SERPINB8, RBM27, TAF5, SLC27A4, CXXC1, EXT1, NEMF, CSK, UBE2L3, NCK1, ZC3H13, OSBPL9, CPSF4, HPS5, ARHGAP10, SPIRE1, KMT2D, RAB3GAP1, KIAA2013, WDR83, NISCH, NDUFAF2, POLR2D, CENPH, DLC1, MTHFD2, GULP1, DIP2B, C12orf56, ACADM, ACY1, PDK3, IDI1, RAB11FIP5, MT1F, PAPSS1, GINS3, GTF2B, AFDN, ATG2A, POLR2M, CSRP1, ARL2BP, CHCHD1, TNS2, PARD3, MELK, SCAF1, SPAST, SIKE1, MPC1, TMEM208, BTAF1, BCL2L1, ATP11B, CPSF2, CCDC50, RAP1GDS1, DNAJB2, PLEKHO2, ZKSCAN1, BACC1, GINS2, RNF123, TMUB2, UBE2Z, MED9, CASP8, UBAC1, ARHGAP5, NCAM2, MALT1, AIRIM, WBP4, WDR54, ELF1, WDR6, CDCA8, CCDC6, MAPK8, CBR1, DAXX, FAR1, PDZD8, U2SURP, THUMPD3, AUP1, QTRT1, SPDL1, EML3, ALAS1, PHLDB1, RABL3, RNASEH1, ACAD8, FGFRL1, FHL1, HERC1, CDSN, SEMA3B, TIGAR, AHCY, CHM, HOOK2, RBM22, CCDC43, CCDC127, ATAD5, DUS1L, TARS2, MTMR12, ARFGAP2, C1orf198, RAB22A, GPN2, GTPBP1, PRKD1, STUB1, AAMP, CADM4, FADS2, GMIP, SCN9A, PC, UNK, MAN2B1, MED18, CD320, TFB2M, PRNP, STX8, FARSB, GNL3L, PTCD1, HGS, NOAZFP, OSMR, FNBP1L, GNPNAT1, RPL27A, DYNLT1, PXMP4, CSTA, DMAC2, MBOAT2, SDF2L1, MVK, GPD1L, BARHL2, PDLIM5, NAB1, TMEM258, ELOVL5, GSTK1, WARS2, GPATCH1, STX10, NOMO1, HM13, YME1L1, CC2D1A, SNX15, GID4, LENG8, ERF, CERT1, SKP1, VPS39, MRPL32, FBXW11, AKAP8L, ISG15, PHB1, BICD2, CDCA7, USP17L7, TRNAU1AP, KIF14, SEC24A, SGPL1, FNTB, COA7, CTNNAL1, GJC1, TTK, DHX8, FCHO2, ICAM1, HIP1R, FGF1, ATP6V0A2, AKAP5, PRRC2B, KLHDC4, AK6, HELZ, MYADM, LMCD1, COPS6, MANBAL, ZNF462, HSDL1, LANCL1, ALDH4A1, DIAPH2, GPSM1, TRIM11, FARSA, GSR, CHD1L, GARRE1, UACA, EVI2B, LIMD1, S100A10, ARF4, ARL6IP1, THOC7, NUP54, CDC37L1, CCND1, TYSND1, BLVRA, CNNM3, RAD54L2, RPRD2, RPP38, SRPRA, BNC2, SNX3, RNF167, MRPS6, ZNF414, TEAD3, BRPF1, SOWAHC, ACTR1A, TANC1, RPL27, RAB13, EBAG9, HIBCH, AGL, UTP11, AGFG2, FBXL19, DHFR, EME1, ORC1, PSMG4, GPHN, BLOC1S3, DPY19L1, PRRX2, FNIP1, ELOA, PPP1R9B, PON2, RB1, SLC5A6, FBL, NT5C3A, RSBN1, RPRD1B, CLU, MED13, CCND3, SF3A1, YIPF3, MTO1, LOX, SNRPB2, RNF7, ARMH3, KIF13A, OSTF1, PRICKLE2, RBM28, RPGRIP1L, NFS1, GATB, RINT1, CHTF18, UFM1, PABPC4, MTMR6, RBFOX2, UBE2T, ANP32A, TCP11L1, RPUSD2, EIF2B1, CBFB, SCRN3, MIS18A, EHD3, UBL3, GPATCH11, TAPT1, ABCC5, PITRM1, RAB1A, RDX, PVR, RETREG3, DKK3, DPH3, POLR3E, ASL, CORO7, HAUS1, CDC42EP1, ARL2, PAPOLA, RPAP2, PPA2, POLR2H, CHSY1, CUL3, TRMT13, PHC2, FXN, TRAPPC3, CNDP2, NAGA, RBL1, ENTPD4, CCDC93, CAPN7, IKBIP, RECQL5, CELF1, ATOX1, BKGD, NUDT16, TMEM87B, MT1X, ERLIN2, MIOS, POLDIP2, NCS1, SEPTIN8, ELP2, COX15, APLP2, GNAQ, ACTBL2, CDK2, POMGNT2, IDE, RIPK2, NFAT5, NOCT, LAMTOR3, AJUBA, ALKBH6, SMG1, MINDY3, PTPN12, MAP3K2, CASP3, HPF1, BRI3BP, TAOK3, CCNH, NCBP2, LEO1, RAB29, OGFR, FAM111B, MIF4GD, RPAIN, C1D, POFUT1, TM7SF2, MAOA, ATRN, BTBD1, STX17, SCAF8, APOB, RAPGEF6, TMEM70, SLC30A1, ATG5, FICD, DYNLRB1, GFER, MB21D2, FGF2, PTGES3, TAF9, RHPN2, KDM6A, ARPC3, ZNF428, CLASP2, FOSL2, CLMP, SUCLA2, SLC39A10, NOG, GCA, DENND5B, CNOT10, ABCF3, CDC40, POLE, SGMS1, SLC25A40, A2M, SLC16A1, POLR3H, SNRPD2, NFKB2, NDUFA11, CTSB, TMEM63A, MYO19, STK4, COPS2, KIAA0319L, SLC75A1, RPAP3, MED28, HSD17B7, SEC23IP, HDAC3, VTI1A, COX5B, ITGA3, SPAG1, CTBP1, PODXL, RAP1A, ATR, CHKA, CCN2, SMAD3, TRIM36, HPCAL1, COMTD1, DYM, EXOC7, AKTIP, RBM7, RSRC1, KIF3B, F3, TAF11, UBE2E3, SMTN, FANCG, MRPS25, ARHGEF28, UBE2Q1, ECM1, UNC119, MRPL41, NOC2L, ABCB11, MPHOSPH6, TXNDC17, MIMS1, GCLC, PHF8, ATAD1, AARSD1, SCRN1, LRRC57, DHX33, CEP192, ATRAID, FNTA, ENG, OTULIN, MLH1, EAPP, CDK9, DCTPP1, HSPA12A, CDC23, KDM1A, NDUFS6, CARMIL1, ADCK5, C17orf75, DONSON, GOLPH3L, WASHC5, STRBP, COX6A1, RAB14, GATAD2B, MAPK14, UPF2, GNS, QSOX1, F8A1, CRTAP, THOC1, CLSTN1, MGAT2, DHX16, MALSU1, VPS45, TGFB1, RAB5B, NFKBIB
Column: aging-13-203448-s011.xlsx-venn-Only_Control
Caption: in both conditions. The detailed data on the proteome profiling is presented in the **Supplementary Table 10**

Genes (887): FUT8, ACD, GMEB2, TTLL12, XXYLT1, CTTNBP2NL, PIAS2, GLTP, IRF3, TEX10, TFB1M, TIMM17B, MGARP, MTCH2, KIF18B, ABRACL, MTRFR, SMC5, TNS3, RMDN2, GALM, PRPS2, MPV17L2, LTV1, CHD8, RBPMS, MCUR1, ARG1, HAGH, MLF2, SF3B5, NDUFAF5, PIN1, RNASEH2C, CHTOP, ATP5F1C, AASDHPPT, USP8, RUFY1, RAB30, BCS1L, ZNHIT6, SAV1, MED17, TXNDC12, GRK2, CETN2, DERL2, NCAPH2, ECHS1, YTHDF1, COMMD4, RND3, TMEM161A, GALNT6, LSM1, CWF19L1, DRC1, SLC35E1, TAOK2, MT-ND2, TOMM6, TASOR2, KMT2A, TMEM181, ORC2, GTF2A2, SLC71A2, COQ6, PPP1R8, LAMTOR2, DPH2, SPECC1L, PITHD1, CENATAC, MDH1, ZNF622, UTP23, BPTF, UTP4, EXOSC4, ELL2, PATL1, COMMD2, GMEB1, OBSL1, MTFR1L, AKT1, IL7R, KATNB1, NDUFS7, GTF2F1, POLR3D, ADNP, TAMM41, C8orf82, CWC15, CARHSP1, RUNX2, LRCH4, MRPS26, DPYSL3, PAFAH1B3, TMEM201, NDUFB4, PDIA5, NLN, PRP4K, RPUSD3, EIPR1, RAB18, MRPS18A, RPL10A, NOP58, SBDS, C6orf120, ITSN2, HSPG2, SELENOF, AFG2B, VIRMA, MIEN1, LCOR, NCOA5, GAA, SKA3, ACAA1, ANXA3, LSM14A, MYCBP2, TRIM24, PDGFRA, NMNAT1, DGAT1, STEAP3, INSR, RAI1, RAD18, SUCO, GSTM3, MAP3K20, SH3GL1, SH3BP4, CD302, ARFGEF1, EXOSC7, TRIM4, GOLM2, PHB2, VTI1B, SELENOI, TM9SF1, PAM, RTN3, COPS7B, NDUFB10, MTA3, RPP40, YIF1A, FOXK1, SBF1, PIGU, VPS13A, ASPSCR1, PTGR1, IFIT1, EXTL3, TRMT112, RANBP9, DPH5, SH3BP1, GTPBP6, NME7, PCCB, DSTN, CITED2, ABCB8, UTP25, GTF2F2, LYPLAL1, BLZF1, CALCOCO2, TNFRSF21, SMC6, SCO2, ABR, PPP1R11, PALS1, TRMU, ETHE1, SCRN2, CDC50A, TRAPPC13, CLINT1, TALDO1, RAF1, SMU1, CDC42EP2, RBBP9, GAMT, UBE2G1, METTL1, PFDN5, EFCAB14, CHD3, SKIC2, RWDD1, COG6, MOB2, CC2D1B, ELAVL2, MNAT1, PLEKHF1, GCSH, TNFAIP8, KRR1, PMVK, MFGE8, COQ9, EHMT1, DERL1, MIA2, ZNF143, ACTR8, GPATCH2, APTX, SLC7A6, ATE1, COIL, BAX, OSBPL10, SDE2, VAV2, ZNF800, RMDN1, FAHD1, EXOSC2, IGFBP3, SNRPF, TBC1D17, SPEN, LDB1, CDC45, ATF7, VPS13C, DAPK3, MSMO1, APPBP2, BAP1, LAMP2, STX18, UBE2O, CEP57, TSN, CTDNEP1, SACS, RBM10, SREK1, FHL3, FKBP11, NFYB, ITM2C, TP53RK, C12orf43, TMUB1, GOLPH3, RASA1, SOD1, EML4, TMCO4, RFX5, APOBEC3C, GH1, TBL1X, TBCC, SLC27A1, BSDC1, EIF4EBP1, INPP4A, GLRX2, SNX2, PDAP1, SFXN5, JADE1, LRP10, HDGFL2, RAB8A, DCAF8, ZNF346, RALY, SIGLEC10, ELOVL2, PRKAG2, NIT2, NAGLU, NFATC2IP, AP1S1, HBB, CEP41, VBP1, TGFB2, PCCA, ASH2L, SOAT1, COPZ1, NARS2, PML, KTI12, EIF2AK3, RHBDD1, ATP6V1F, MT-ND5, PRPF4, FASTKD2, RPS3A, SAMHD1, FSD1, B4GALT7, ULBP3, EIF2AK4, TMEM68, TMEM256, HMGN5, PIEZO1, ERCC1, OPTN, TRIM32, TRIP13, GGCT, NOL3, FERMT3, CPSF6, CGGBP1, CDC16, AGPAT2, METTL3, MIER1, GTPBP3, HSPA2, APPL2, PAK4, ARCN1, RPA3, ZDHHC6, KLC1, ELMOD2, COMMD8, PRPF31, PPP2R1B, TERF2, AP4E1, FZD6, IP6K1, ACP2, LSM3, PTPRJ, ABCB6, ANXA7, SCD, BIRC2, TEP1, SIRT2, SEZ6L2, DCUN1D1, SAP18, SNX12, MINPP1, MRPS23, REEP5, KCNMA1, EXOSC9, BNIP1, DOCK8, CARM1, TBC1D10B, WDR4, PRPSAP1, MOSPD2, LRRFIP2, NOLC1, APOA2, TRIM5, AIDA, ATP6V1G1, TMEM87A, ETFDH, BRAP, ARVCF, PLEKHF2, MTPN, GPN3, ATP6V1D, RABGAP1, NR2C2, ZNF451, CDH13, NDRG1, TUBB2A, USP39, TRIR, DCTN2, SP3, IL17RA, NUDC, PRUNE2, TBC1D13, CD58, MPP2, CRCP, PARM1, PRKRA, MASTL, ATG4B, BCAP31, BUD31, YTHDF2, TNRC6A, GLMN, FOXJ2, TSPAN13, NDUFA2, TTC7B, PANK4, ADAMTSL4, PUDP, TMEM237, POLR2I, TAF12, UBAC2, TMEM263, XPR1, MIX23, LSM5, SNCA, TRIM16, RNF34, KYAT3, CSTF2T, LPGAT1, UTP14A, MAP3K7, SARNP, CLN8, THOC5, PPP1R13L, SV2A, ARIH2, RCL1, BAK1, OVCA2, SBSN, FYN, TOX4, BLOC1S2, DNAJC21, CSNK1A1, AGTRAP, TBC1D9B, ZKSCAN8, UEVLD, UNG, GMPPB, MTIF3, GRIPAP1, PALLD, FAM20B, MAP6D1, TOPBP1, DDX49, URB1, GOSR2, PHLDA2, HACD3, MACROD1, ZNRD2, FLRT2, P4HTM, CCAR1, TBL2, COMMD5, PSMG2, GGA1, WDR55, SPINDOC, RTTN, CCNT1, MRPL24, LSM2, ABHD10, TUBA4A, SMDT1, HSD17B11, BMI1, AGPAT3, MED15, MIGA1, REPS1, EIF4G3, ARHGEF17, FIBP, POLE4, MPLKIP, ANKH, MEN1, ATP13A1, RAD1, FDFT1, TENM2, NUDT1, IFIT5, SDHAF2, ZC3H4, THG1L, ARL8A, GDE1, FAM114A2, ZFPL1, FZD2, TEX2, YES1, GMNN, MDP1, ESPL1, TAF10, DMXL2, SERPINC1, FRMD6, YJU2, SLBP, IFNGR1, NRDC, NDUFB6, CREB1, ENPP4, C2CD2L, UGCG, PDCD2L, PRPSAP2, STK39, ARPC4, NTPCR, DENND2B, GHITM, SMNDC1, PLSCR1, RPL19, SLC7A5, FEZ2, SEC61A1, SPTLC3, SP2, PYCR1, GPATCH8, PTBP2, AKAP13, SLC25A5, TENM4, ATF7IP, TOM1, VPS8, FTSJ1, LUC7L, BUB1, SLX9, MTHFD1L, CCDC85B, BDH1, MICU2, C11orf68, INTS7, GABPA, DNAJC6, ZFC3H1, MRRF, SLC39A7, SEC22A, TMEM39A, DSE, SNX7, MAP4K4, AP1G2, SUCLG1, PTPN2, FMNL1, DHRS1, PPIH, MECP2, PNPT1, PPIE, ING4, CD109, FDXR, CDC123, SPC25, ANO10, TRAM2, PPID, SF3A2, MYL9, SLC25A13, INPPL1, ZHX1, CCPG1, FN3KRP, CWF19L2, KNTC1, QSOX2, RFLNB, RRP7A, EZH2, COL6A1, LIMCH1, ATP8B1, EXOC6B, PPIL4, SEC22C, NAA35, NSMCE1, MRPS15, ZFYVE1, PDCD6, RPL6, ADRM1, HINT2, MEST, C2CD2, ATP2C1, COLGALT1, LIG3, DECR1, NADSYN1, SLITRK5, MIEF2, SPPL2A, TEFM, MTFR2, RPL31, FCGRT, GFM2, H1-4, SSR3, SIGMAR1, HERPUD2, SLC38A10, BMP2K, TBC1D5, RPLP0, NDUFS8, GSKIP, UGP2, JADE2, POGLUT2, PAAF1, ANAPC10, SLC33A1, MUS81, TMEM126A, EHMT2, HYCC1, PLCD1, RELA, AMOT, NUP37, MRGPRF, RPS2, GATAD1, MTMR9, PARP2, TEAD4, PITPNA, SLC35G2, NDFIP2, NAA25, POLR2G, GTF3C5, POLR3F, CNIH4, ZCCHC3, FARP1, CIP2A, MPHOSPH10, TIMM10B, KCTD10, AHDC1, SLC16A2, CFAP418, TSLIG2, HIGD2A, SNX1, HAUS7, TEPSIN, NUDCD2, CENPV, AMPD2, ACAT1, RPF2, RMND1, ZC3H11A, LAMB2, SDC1, SGCB, EIF4E, ADSS2, NECAP2, FOSL1, SNAP29, TCTN3, CSNK1D, NTN1, ERBB2, MAPK9, LPCAT1, ATP6V1E1, SMURF2, CMSS1, IL6ST, ADCY6, MXRA8, GLIPR1, SURF1, CPSF7, MGAT5, KLHL7, EPS8, CCDC51, STRN, GNPTAB, MYH14, CEP350, MRPS33, ACTG1, RPS6, SMAD2, ITM2B, BRD2, SAR1A, DAAM1, FADS1, TPRKB, UTP15, NAXE, DAD1, CHMP4A, CMTM7, FAM234B, NELFCD, SYVN1, COG7, TMTC3, LARP4B, FARS2, EP400, ILK, SYTL4, PPP1R35, BRCC3, ARL6IP4, RNF5, WBP2, ZCCHC7, GBE1, PRKACG, PSAP, CHP1, SNX9, ACBD6, PNPLA2, DCUN1D5, SRSF1, MED24, C19orf25, DHTKD1, MTARC2, SYNGR2, CLSTN3, ORC4, DNAJB4, CDK7, ACOT9, GLI2, DOLPP1, MRE11, VAMP7, NSD3, RYBP, PHAX, GPATCH4, DEGS1, FANCI, SPARC, MMUT, PAXIP1, MRPL40, FLAD1, RTRAF, CYP2U1, P3H4, ICOSLG, SIRPB1, DMBT1, PLD3, ROMO1, CTSZ, THOC6, VPS26C, MOV10, NUP58, THYN1, LGMN, ARHGAP26, CDC42SE2, RGMB, ZNF830, PRAF2, SLC1A4, TBX3, SELENOK, CEP44, SRSF2, CLCN3, CDAN1, ZNF207, AURKA, ZMYND8, KIF1C, APOOL, POLR2E, ARL3, CAMLG, SNX16, UBA5, MYL12A, AP5Z1, EXOSC5, RALBP1, ABHD17B, ZBTB7A, HNRNPLL, TMED10, NAA20, ALDH3A2, VPS28, RAB6C, REEP4, F2R, CACNA2D1, SUCLG2, RDH13, RAB24, UROD, DARS2, SLC38A5, PSME2, CEBPG, CHMP7, TUBGCP4, COX10, TRPM4, ASPM, MED6, SZRD1, PRIM2, POMGNT1, SPCS3, TBC1D23, MIDEAS, PPIF, THBS4, POMK, DRG2, PTPRK, TRIP10, G6PD, NFATC3, CEBPB, ZNF555, SMIM15, ESCO2, PI4K2B, MACO1, POLD3, SSB, UNC93B1, KPRP, SIRT1, PRKAB1, JUP
Column: aging-13-203448-s011.xlsx-venn-Only_treated
Caption: in both conditions. The detailed data on the proteome profiling is presented in the **Supplementary Table 10**

Paper: PMC8436938 (part 1 of 3)
